Paper: PMC4138080 (part 2 of 3)
Gene lists read by software from the paper's tables and supplementary files (Rummagene). Names were converted to human gene symbols, whatever the organism studied; row order is not kept.

Column: pone.0104709.s001.xlsx-DCM_vs_CNT-Ensembl_ID
Genes (2343): MAP3K6, ADAMTS6, UBE2U, ENPP7, AXL, FOXJ1, TIMP3, CD80, RSAD1, PSD2, MXRA5, C10orf67, DDX46, GAL3ST4, ADAMTS9, ELF3, RANBP2, VPS37D, POF1B, L3MBTL1, TYRO3, ZNF692, ERICH5, SLC29A2, TIPARP, BATF, SOCS6, USP6, SOCS3, CDHR4, CNNM4, PCDHB15, ATP6V0E1, RUVBL1, PLXDC2, POSTN, PMP2, GXYLT2, MVP, CCDC80, ITFG1, IL15RA, MYL5, PHC2, NUDT4, LTF, PIP5KL1, WDR12, IRF6, TNXB, GSN, ZNF845, HDC, SREBF1, DIP2C, BNIP3, ALDH16A1, HSD3B7, KIFC2, ADAMTS7, FCRLA, KCNMB3, AP1M1, LUM, SERPINB1, ATP6V0D1, APOL3, NT5C1A, TLCD2, URB1, CDH2, C4B, CSF3, IL17RB, DDX60L, SELENBP1, ACOT4, SLC16A7, TRNP1, PTRH2, SP110, OGFR, KCNAB1, KRTAP5-9, SLC2A4, CRTAC1, SLC17A1, SLC6A20, SUGP1, CHST9, SLC25A34, TRIP10, KLHDC8A, LAMP3, EXOSC7, WNT10B, PTPRM, TRAF6, EGLN3, STK17A, WFDC1, TPM3, CORO6, MCAM, ZNF7, TMEM233, CELSR3, MYOF, PLAAT4, CDC25A, HSBP1L1, LANCL1, NUDT9, FSD1L, MSX1, TCIM, ORMDL3, IFT140, CNTNAP1, ACTA1, HAPLN1, CCNYL1, APOB, CACNG8, MS4A4E, FIBIN, PRSS23, ACSL5, OR2AK2, CD109, RAMAC, CLEC1A, AGPAT1, LRRC49, COL4A3, ZDHHC8, SLC6A1, CENPA, TSC22D4, SLC43A2, SLC25A20, NOD1, WSCD1, TTC6, TUBA3E, MIOX, ZNF232, GLUL, ZC3HAV1L, IL1RN, SLA2, MBD6, RRN3, DKK3, TOGARAM2, RABGGTA, CRISP1, IFRD2, TAC4, EGR1, AAMDC, SLTM, DIPK2B, SOD3, ENC1, CABP7, INPP5E, GJA3, CIRSR, RASEF, IL10RB, MT1G, ADCYAP1R1, CLDN20, SPNS3, DBP, IRX2, NDN, MLKL, DMKN, TRUB1, STX10, SAMD11, SLC2A6, PHEX, KCNH8, IL20RA, FLYWCH2, IFI16, PSMD10, LRRC43, HSPA4L, GPR146, WDR74, HSPB3, FNDC3B, FAM89A, MME, OAF, CYP27B1, PRR5, CXCL3, PDLIM3, REC8, ACVR1, ZNF714, HMGN1, FRZB, ASB15, WASF3, GLCE, CYP21A2, MVK, ADGRL3, PSMB9, FUNDC1, HDHD3, SFSWAP, CRISPLD2, GAB3, TMEM92, GOLM2, RAB29, CXCL11, ALOX15B, USP46, PIDD1, NID2, AVPR1B, BLOC1S2, PPM1F, GHITM, CTPS2, ZNF628, TSPAN8, RIPK1, MCHR1, LPAR4, ULBP2, CPLANE2, NLGN2, MARK4, EPHB6, NKTR, TUBB2B, PDGFRL, ATP8B1, IL19, SLC24A4, XPA, APOBEC4, PARP12, CAPN6, MAPT, RELN, ANKRD53, SYTL2, PITPNM2, MANF, PRR22, ZPLD1, NIPA2, FAM53B, PLEKHG6, APOL6, MATN2, ABCG1, GDF3, TCIRG1, DAPK3, ISYNA1, MARVELD1, RNF152, IRF2BPL, DLK2, SVEP1, SLC16A6, TMEM64, HJV, CHRM3, OGDHL, DYNLL1, HIF1AN, ARL6IP1, MASP1, CCL11, USH1C, DEPDC5, PLCH1, ATP6V1E1, HACD2, GBX1, LYPD1, TRAM1L1, CEP170, APCDD1L, SMARCE1, RCN1, SEC23A, CHD1, DEK, DACT2, PLEKHD1, AK4, MRPL35, HLA-E, SAP30L, FYB2, GLP1R, HUNK, CNN2, NFATC2, XRCC1, RNF113A, FZD7, TAL1, FSD2, BCL6, COL9A1, KHSRP, ABCA13, ANKDD1A, IFITM3, PLCL2, PFDN1, SLC25A28, DCTN6, ZNF213, TMED5, ADNP2, TNFSF14, JKAMP, CEP126, KCNE3, PPP1R3C, MAN2B1, GOT1L1, PPIG, FSHR, SCAND3, NUP62CL, STC1, CALCOCO2, RNF19B, RECK, ZNF202, CYP3A43, NFKBIL1, PPP5C, KCNC3, GPR137B, CASP7, GBP1, SCD, NRSN2, SMYD2, ADH1B, SMURF2, CD14, PRRG4, CCDC85A, RND1, ADRA1A, UBE2T, PFDN2, PDCD4, ACAT2, MID1IP1, EEF1E1, HRK, IFT80, NTN5, SPSB3, COX4I2, RNF207, KRTCAP2, CDCA2, TRIM56, GIMAP5, KYNU, LMAN2L, PTGIR, IKZF2, GCAT, DRAM1, TSC22D2, TYRP1, PTCD2, TRMU, FRMD7, PRAMEF2, AEBP1, AP3M1, ZNF208, PABIR3, TAF9B, NNT, HES1, BMP6, FGF18, HCCS, ZNF141, AMOTL2, POFUT2, IL6, CASKIN1, TENT5B, SRSF4, POLR2J, NTRK1, SELENOT, SPOCK2, PPID, TVP23A, PDILT, SHFL, SYT11, ABLIM2, SGCE, SLC66A3, PZP, POU2F2, EIF4EBP1, C11orf52, MZT2A, ZFP36L2, C10orf105, PCSK5, SEPTIN11, TRIM8, MZF1, KRT5, TYMP, HOPX, SLC15A4, ETV6, MYH6, GPC5, MXRA7, SLC25A23, BTC, PTN, MGLL, BBS1, MTURN, CCP110, SPDEF, VPS37B, MYO7A, PI16, APLP1, MYO1H, MIEF2, NEIL1, ILF3, LYN, UCHL1, IER5L, BBS10, KRTAP12-3, ASB9, MAOA, DNAJB1, GPR68, INTU, SLC5A4, TIMD4, TAF6L, EXT1, HRH2, SORT1, ARL6IP4, ALDH4A1, CCDC148, ETS2, ICAM1, ADAM20, UBAP2, RND3, ADCK1, TRADD, CX3CL1, PDE4B, MFAP4, SLC29A1, CCDC159, TNNT3, CENPX, NPPA, TNK1, STX4, CARHSP1, GLRB, SH3RF2, IDO1, IL3RA, PENK, ZBED6, ASIP, FAM219B, TIMM8A, NUSAP1, SMYD4, LY9, ZNF774, TOB1, KCND3, SLC36A2, SCGB1D2, NRXN1, KRT222, NPIPA1, FIRRM, LRRN4CL, ERAP2, NGFR, SERTAD3, CD5, STON1, LINGO2, ACSL4, P4HA1, TRMT112, FBRSL1, TSPEAR, TCTN3, CLASRP, TRDN, PDE2A, CLU, HROB, SHISA2, SLITRK4, NFKB2, UBE2L6, SMG5, SYT2, PER1, LRRC30, MRPS14, FOXL1, DEFB1, STAM, H2AC11, FAM110B, TM4SF18, ZHX1-C8orf76, MAMDC2, SLC19A2, CD36, STAT1, HSD17B3, MROH2B, CYGB, SCN3B, NR4A2, CHD7, PSMG4, TOMM34, BTBD16, ITGBL1, RPL7L1, FMNL2, ZNF354A, DNAJB5, OXGR1, CDK11A, NR1D2, ZNF513, CCAR1, BLOC1S1, PKD1L2, CENATAC, SLC39A10, DDX39A, C4orf46, CFAP276, ACSM6, WNT6, TRMT9B, WDR49, PODN, MYH7B, S100A4, LIF, MAN2A2, DHX58, DNAH3, CBFA2T3, PTP4A3, SETD6, C8orf34, ITPKC, NLRC5, CPNE5, CTF1, NEK10, EEF2K, NR1D1, AASS, TNFSF10, ELANE, CHI3L1, SLAIN2, CYP2J2, ST6GALNAC4, KLRC1, TRAP1, FUZ, PPP1R3E, PLEKHO1, CAGE1, BAG3, EZHIP, ZAR1L, HEY2, FLT3LG, RCAN1, BDP1, BAG4, UBQLN1, TNIP2, VPS35L, HGFAC, CASP4, CLSTN2, SNAP91, RGS16, PGPEP1L, CAVIN3, DNAI7, ARHGEF6, TARBP1, TGFBR3L, PRSS54, MYO1D, PLEKHA7, ASPHD1, EML2, SLC17A9, POLM, PTPRN2, CHKB, PUS3, SLC9C2, C3orf70, MANEAL, PDE3B, PALS2, NOXA1, FHIP1B, PPP3CA, ATXN7L2, COLGALT2, GPATCH4, SLC13A3, PCNT, EDA2R, GABARAPL2, AKR7A3, SOCS1, MEIS1, SVOP, ACADS, BATF2, ECT2L, PTMA, PUM3, IL32, SLX4IP, EPHA3, LRRC75A, RALGDS, XPR1, STK39, HAPLN3, LRRC66, GFER, ACTN2, ANKRD9, JPH2, FECH, SS18, PCP2, PAQR4, SPAG4, MTFR2, SAMD9L, NR2C1, LMBRD1, WSCD2, SNX3, SGTB, TSPAN11, SEMA6B, PLEKHH1, GIMAP7, PLOD1, CCL8, B3GNT7, EXPH5, ME3, KRABD3, MAP3K7, SHC4, ATP8B2, SRPRB, ARFGEF3, COCH, PADI4, RNF126, CCDC57, NXPH4, SFRP5, NPIPB13, CBLB, SP100, RHOJ, ANGPTL1, KLF12, ACAA2, UPF2, CIITA, DDX11, GAS2L3, FGFR1OP2, ITIH3, RAB10, UBQLN2, NRP2, GNG4, BCDIN3D, TMEM254, PARP14, TNNI1, UQCC4, CHP2, POLR1E, SH3RF1, PRG4, SYNPO2L, TMEM132E, ATP2A1, DDX43, SCOC, SLC2A14, LZTS3, LTBP4, CDC25B, SPOCK1, EMP1, PTPRH, UQCR11, AP3M2, ST6GAL2, ANKRD18A, GFY, HEXD, CPNE3, LNP1, DRAXIN, ZNF155, CAT, ASB10, APEX1, SQLE, C9orf72, TRIM39, SSC5D, KLKB1, UAP1L1, SLC8A3, RRAS2, ZNF487, SSBP4, GAREM1, ARG2, PGBD4, FOXH1, CYP46A1, AGXT2, OFD1, TPK1, GNLY, BMPR1B, S100A11, TMEM220, SPTBN5, FOS, SH3BP2, PTGFRN, UPF3A, GAGE10, ZNF511, VCL, ZMYND12, GSTK1, RUNDC3B, VSTM2L, GPR27, ALG14, NOTCH4, NAP1L2, APOA4, CPLX3, FAAH, REM2, SSBP3, JAM2, LRRC4C, FIBCD1, JUNB, IFI44, CREB5, SLC35D1, IFIT2, VWA3A, C4A, CCDC122, DNHD1, MAPK4, PRKRIP1, EHHADH, NRIP3, EMP2, MYH10, DOK3, ITPKA, COL16A1, SLC2A5, CCDC107, NEXMIF, LRRC38, FOXP1, YARS2, PDE8B, QPCT, SP140L, MC2R, IPO5, CRLF3, FAM193B, COX10, TREX2, AADACL3, JMY, GOLGA8B, BATF3, GAS7, SV2B, ACP4, DOK1, CIC, OMD, CD19, TNFRSF13B, TSPYL5, TPM2, GLDC, TKT, CLIC2, DCBLD2, KAZALD1, TANC2, GNL2, IRF9, ACADM, VCPKMT, PRIMPOL, C5AR1, GGH, CDHR2, PALM, ERICH2, ZNF529, OCIAD2, ANKRD13A, RGS9BP, WARS2, DGKA, RPS6KA5, CFTR, LTBP2, TIMP4, ZNF195, CHDH, MUC20, MYCN, VTA1, SMOC2, CTRL, MYORG, NOVA1, SCGN, SEZ6L, DUSP23, COL3A1, SPINK1, IFT172, OSMR, COMTD1, CRELD1, SKOR1, C19orf12, COL1A2, CEP131, VBP1, LYPD5, ZNF366, C14orf93, SMAD7, GBP4, DMRTB1, LMO3, CCDC150, ZC3H12A, BTN3A3, POLR2H, CAPS, TMEM135, PRG2, ISLR, FAXDC2, LOXL3, CCND1, ZNF808, CALR, ATAD2, KIF20A, KCNJ5, GFM2, CXCL14, ADAMTS15, SPATS2L, DHCR24, RAD23B, GRB14, PLA2G15, SCN3A, COX6A2, CXorf58, ZDHHC19, FRMD4A, USF1, COL14A1, LSAMP, IL15, FOSL2, DDX56, SLC26A9, FKBP1B, DSG1, NCOA7, NQO2, COA1, TRAPPC3L, PRDM16, VPS13D, CPNE1, GLCCI1, RASD1, FAM110D, COL8A1, NUP153, SNCG, DAND5, GABBR2, SAMD10, CSRNP1, UBAC2, UNC80, BCO1, CHGB, TMPRSS11E, NYAP2, CREM, TRMT6, FNDC1, ENDOU, NPIPA7, SDC2, ZNF335, GALNT9, FABP4, MXRA8, FGL2, NAGLU, ANKRD12, PGAP4, CPN1, MELTF, TNFRSF14, PML, THSD7A, CD40, ZMYND19, STYXL2, TEX12, NANOS1, SPDL1, CRIP1, CDK14, TNNI3K, CLIC3, ADAM11, DNAJC30, TET1, NEK7, DEPP1, ATP13A3, SHISAL1, KIF13A, KCNJ4, AOC1, RPS6KL1, FAP, TMA7, CRYBG1, TNNT2, HLA-A, PTF1A, CDKL4, SYNPO2, SLC1A7, ATP10D, IGF1, KRTAP10-4, NR4A1, SLCO1C1, POP5, TUBB4A, LSS, CAPN11, STAP2, SAGE1, ZNF10, HMGB2, ABI3, ZNF189, TBX4, KIF2C, HSPBAP1, SDC1, WHR1, TNFRSF11A, APOL4, GPA33, SGTA, RASD2, CPT1A, RELB, GRAMD1A, KLF5, RTL3, C3orf52, BAZ2B, MAZ, CDK10, FGD6, CLVS1, NFKBIA, DUSP16, ARPIN-AP3S2, DZIP1L, FAM180B, TMEM245, GSG1L, VIPR2, CCDC73, FAM135B, GOLGA8F, NTNG1, PTX4, SDK2, OPRK1, IL18BP, FBXO2, CYP1A1, BEND6, MISO1, CXCL8, FITM2, HACD4, ABCA7, PLA2G2F, MLYCD, ACADL, IRX3, TMED7, CDK5, DNAH14, MTSS1, SMTN, CFAP95, DXO, NSG2, NPIPB5, P3H2, PQBP1, IL38, PTGES, TNFRSF21, C8orf76, CIART, FABP3, WDCP, ZNF385A, ACSM3, COG8, FHL3, JPT2, HOXD3, DCT, PDE4A, ERI2, GPR35, SMPD4, MGAT4C, BLM, DYNLT5, F2RL2, USP36, NIPSNAP1, PLSCR1, SULT1C2, TMEM255B, MFGE8, KCNIP2, UNC5C, TMEM119, MPP3, STARD13, SLC15A3, CDC16, NFASC, RAB27A, TSPAN15, FLRT1, ATP13A1, RBFOX1, COMMD8, ABI3BP, AKAP8L, G6PD, ZNF865, HYAL4, DNAJB4, CXCL1, MANEA, C11orf96, TSPAN7, KLHL32, BIRC3, GSAP, LGALS9, PTGES3L-AARSD1, RSPH4A, ZNF688, RPS6KA6, CACNB2, DGCR6, PCCB, GABPB2, FAH, RLN2, NAP1L3, HEPACAM, MFN2, ANKRD50, HGSNAT, CSTF1, DPT, ITGB4, CTHRC1, QPCTL, TGFBR3, MICAL3, ALPK1, SLC2A12, VPS41, FAM124A, SLC25A25, USP43, RRAD, RBBP6, PLPBP, RTEL1, RPF2, ORC1, KLF9, ADGRG6, HSF4, HSPA1B, PAFAH2, KCNE4, PC, ATAD3B, ABLIM1, CFAP45, DRD4, KLF4, C15orf62, SEMA4G, SSTR2, ZNF541, PRODH, CPE, CDAN1, CMIP, SFTPB, PIPOX, CDR2L, WIPI1, PIM3, TSHZ2, XAF1, ERBB3, LRP5, HLA-DMA, HMX1, TOX, ARHGAP24, RNF113B, MAGEA4, PPP1R42, GPRASP2, FGF1, PNPLA7, HDX, BPIFB3, ERICH1, NAIP, MYL12A, DOCK3, JAK2, LUC7L, TAS2R19, RBM6, CCDC183, SAAL1, CSF1, PKP4, XPO1, ENAM, ARMS2, PDLIM1, CDHR1, CYP4V2, SEC14L5, CFAP77, INTS2, PCDHGB6, ZNF292, PTPRZ1, ULK3, ADAMTSL1, GNMT, TBX6, TRIM69, MFAP5, MBD2, UPF1, CNTN4, FGF10, SERTAD4, MIA2, ELN, TEAD4, SGSM2, HTRA1, PTPN13, COL21A1, CRLS1, LGALS12, CYP2C8, SNX22, ARL4A, UCN2, MEST, TBX18, CHSY1, PRDM13, TRIM22, MOV10, UCMA, MIIP, C1GALT1C1, TOPORS, DGKG, RAP1GAP, IRGC, HCN4, OR4M2B, IGFBP4, EFHD2, JARID2, PIM1, ZNRF1, CHRNA5, OGT, ATN1, STOX2, SYT8, CES1, IFT43, TALDO1, CADM3, CFAP92, OST4, CRY1, ZC3HAV1, CYB5R1, HRCT1, CDC42BPA, GIMAP4, PLGRKT, TTLL7, NPIPB12, CENPT, BCL3, NCKIPSD, ITGA3, MRGPRF, TMUB1, GPR173, C19orf18, PCSK6, FAU, DNAJC6, IFI30, CFD, SPC24, PCDH12, NDUFA3, MAN1C1, COMMD1, DUSP19, PHF1, MAX, NAA16, GATM, ZBTB26, SMIM5, SLC14A1, PIK3C2A, ODC1, HTRA3, PURA, PER3, SLC6A9, ENDOD1, ADRB1, PHLDB2, MMP2, AKR1B1, CTSD, KLHL40, EVI2B, NHLRC3, PIGH, P2RX6, NUDT8, RBM41, OGFOD3, LILRA1, DHRS12, SERPINF1, ADIRF, ATP1B3, PPP1R35, DSG2, PRKD1, TIPE1, RTP1, GRIA4, GRTP1, HLTF, DIRAS3, CA3, PROM1, TEF, NECTIN3, NUTM2F, PLEKHF1, NAALADL2, PDCD6, NAV1, CLEC10A, CLNK, IFI44L, AHSA1, SLITRK5, EPSTI1, PEAR1, ITGB1BP2, PEX7, GFRA1, ITGB5, CDRT4, SLC9C1, ALKAL2, TBCEL, CRYM, ATF3, HYLS1, E4F1, SEPTIN4, SARDH, IGSF10, BTN3A1, SAFB2, STEAP3, HLA-DOA, ZNF205, ASPM, ST8SIA2, SLIRP, MARCHF11, COPS8, YPEL2, LTBP1, OSBPL6, RUNDC3A, TMEM50B, CILP, UBE2Q2, NREP, CDC7, B3GNT9, NPTXR, SERPINI1, ENPP5, PANK1, SORBS1, BABAM2, SLC12A7, ALAS2, TDRD5, PHIP, NNMT, ARTN, SLC13A4, MUC19, UNC93A, JAM3, CORO1B, GRIK3, BRSK1, PGF, CFI, CPLX1, ALG11, PDE4DIP, FRRS1, KLF7, FBXO16, RNF122, OAS3, GBP2, GCM2, TREX1, MTSS2, C2CD4B, ARHGEF1, ZNF385C, TAP1, NOP2, PDHX, MALT1, ABCG2, ABHD2, MOCOS, ENG, GIMAP8, SHB, POLD1, USH2A, PCYOX1L, DNTTIP1, KCNC4, ZNF571, GRIK4, C1orf115, H1-2, BGN, CNTFR, FMOD, CTSH, NOSTRIN, COMMD6, NPPB, HMBOX1, TMEM253, CDK3, MT3, ASXL1, DUSP10, CD58, NDUFA10, PRRC2C, SAMD8, AP1S2, DLST, CLK1, RGS2, ZNF804A, IL36R, GUCY2C, HLA-F, COG5, DNAH2, IQCC, CD101, TFCP2, SPNS2, TMEM151B, TMEM40, ATP5MC1, RIPK2, NSF, CFAP263, TSPYL2, CMTM6, FBLN2, ZGRF1, TSPAN9, HERC6, ANO2, PLAGL1, ALOX12B, CHRM5, RPL26L1, TM4SF1, TMEM168, ACE2, TLCD5, CDK9, PRMT9, TPO, KCNN2, CHRAC1, NOD2, SELENOS, ANGPT2, TMEM258, SECTM1, GBX2, TAS2R10, PLS3, GOLGB1, TUBA1A, COL5A3, MYOZ2, ACAP3, TBCK, ZFP36, RAPGEFL1, AKAP7, TARS2, SLC6A15, ANKRD11, LRSAM1, TCOF1, SFRP4, TDRD3, TBC1D30, EEF1A1, CPQ, CARD9, USP22, MKRN2OS, NOL3, SPATA16, ATP2C1, PLXNB1, ESCO1, RAD52, POTEE, PCDH17, LAMB1, PEX39, ADGRG7, FLNC, RIGI, MAFF, CIDEA, MMP25, MCTP2, SUV39H2, SOX12, LIMK2, IFIH1, CEBPD, BHLHE40, GLT8D2, CTDSPL, MAST4, YWHAG, IFNAR2, PVR, CYP11B1, MYZAP, MTHFR, SMIM1, ELF1, SEZ6L2, PPP1R1A, SBNO2, DAZL, RASSF7, SOX10, KLHL28, EMP3, HCFC1R1, SMCO1, KCNJ3, PLAU, PODXL2, ADM, AAK1, ABTB2, RPL35, TMEM65, PNMA3, PNRC1, ANXA7, LPCAT2, WT1, TIMELESS, GPD1, ABAT, LOC124900286, LNX2, CTH, ARRDC3, FHL5, CLEC4D, ZNF331, DPH3, CORIN, REC114, OGN, SGCG, TSEN54, H1-8, MIXL1, C14orf180, CADPS2, COMMD3, ATP6V1B1, SPATA24, MX2, PRKD2, PERP, CSPP1, SPG7, NDNF, THY1, PDCD1, RCN2, FAM50A, PCDH10, ZNF214, PSMB8, EGR3, ADIPOQ, ZNF655, MGAT4A, HECTD3, ADCY4, SCN2B, KCTD20, NLRP13, DZIP3, CTNNBIP1, SELE, GABRA4, PKD2, CAMSAP3, P4HA2, OVGP1, PITRM1, CBARP, HSPB8, PDXP, SLC35B3, RAD54L2, CXCL10, SNRPB2, SCN1A, LIMD1, NPR3, ERG, SDSL, LONRF1, FBXO5, PCDH11Y, ARID3C, RASA3, RAMP3, DOK7, MAP3K7CL, SUSD4, TNFAIP2, PPM1G, GALNT18, GPR132, PHACTR1, STAT2, RIPPLY2, CITED4, UBB, PSME2, SCRN1, CADM2, NUPR1, MAP1LC3C, MEOX2, IL27, DAAM1, ASMT, HSPA8, ELOVL2, ADGRL1, DLG1, HSPA2, TIAM1, FIZ1, TAPBPL, SLAMF1, ADGRE1, SLC22A4, ATP6V1E2, NME1, POLI, MADCAM1, CTSF, ADAMTSL5, ANO8, ALS2CL, L3MBTL4, SLC16A12, PER2, PTP4A1, NMRAL1, DNAJC5G, ADARB1, NASP, HCN3, CYP11A1, AZIN1, NKAPL, CPN2, LAD1, LOC400499, TLL1, PDE4C, PABPN1, DTX3L, PSMB10, TSN, PHKG1, ACTG2, MAPK7, LPL, ZNF681, QTRT2, WDR54, PLBD1, TRPM7, TACO1, CEMIP2, FAM43A, NTRK2, NKD2, RGCC, PNPLA2, PCP4L1, NPR1, KCNN3, ATXN7L3, XCL1, KCNA6, RP9, TMEM223, PLA1A, AMER1, ATF4, IRF1, RAB3IL1, LCN15, CREB3L2, STUM, MECR, PCDHGA12, ACKR1, UNCX, BDNF, STK32A, VCAM1, UGCG, TAF1C, ISG15, DCPS, VASH2, NFKBIZ, ARHGAP25, THBS1, GBP3, RPRD1B, NEDD9, POLA2, GARIN6, MUC1, MARS2, TCAF2, ANKFN1, MYRFL, TAP2, PRELID1, GARNL3, ZNF844, PLA2G4F, CPNE8, RIMS3, FSTL3, HPDL, DLG4, LIPE, CYP2R1, CMKLR2, EGF, IRAK2, PFKFB3, ANTXR1, DMC1, ZNF546, EEIG1, GARIN1A, CAVIN4, SPEF2, WARS1, PDIA6, IL17RD, RNF146, GPCPD1, APOL1, FAM47B, MAFK, HLA-DOB, SYNDIG1, COX7A1, HEMK1, IFITM1, SMLR1, FAM89B, GPM6B, FSIP2, HMGN2, KRT15, RASGRP3, SLC16A9, MAFG, PGPEP1, SYNGR2, PRELP, C5, MZT2B, MTRES1, RPUSD2, ADPRH, ELAVL3, CCDC68, SH3BGR, PTDSS1, RSPH6A, SACS, COL27A1, SOCS2, BTG2, TP53INP2, MX1, ZBTB45, DMRTA2, RDH13, SLFN13, MCRS1, ADCY6, F2R, TM2D1, CHLSN, NR5A2, AHNAK2, CRLF1, SLC37A1, ESM1, RTL8A, TBX5, PTPN4, ARHGAP1, HSP90AB1, POGLUT2, NAAA, CCL21, CIMAP1B, MICALL1, CAVIN2, VASN, NSMCE1, GASK1B, MYLK4, YWHAQ, IER5, TCEA3, OR4A15, CHRD, SPTLC3, ARRDC1, EGR4, CYP1B1, TNFRSF1A, ANKRD1, ASAP3, SSTR5, ARHGEF9, FMO4, PLEKHH2, DIPK2A, PAIP2, ZNF48, TNFRSF6B, DUS1L, STRN4, TENT5A, CA14, FHL1, LEFTY2, TCEAL1, ECI1, HERC5, CLGN, PKNOX2, STK38L, C6, GOLGA8R, HHATL, FFAR4, SLC40A1, GNAZ, RBM3, SLC6A16, MAP2, UBA7, EMILIN3, DDX28, PCSK1, UBL7, MCM4, TXLNB, PLCE1, NOTCH3, ANKH, TGFBR2, S100A3, PPP1R16A, PRXL2B, TGFB2, SNTB1, TMEM44, C3, AKAP6, ARL17B, NR2F1, SCUBE2, MPLKIP, CCL19, FFAR2, AMY1A, IFIT1, C14orf132, PTEN, MAPRE2, PTGDR2, OMA1, ZBTB40, RPP25L, KLHL13, GSC, IL18, KERA, TTN, FPGT-TNNI3K, BMP7, MED9, MRPS6, SHCBP1, TRIM50, ECM2, ETV7, TGM2, PCDH7, C6orf163, RXFP2, TRIM21, ASPN, DDR1, ZNF534, UBR1, TTC9, ISCA2, USHBP1, THEM6, ORAI2, NT5C2, IFI6, YIF1A, TACR3, CWF19L2, ASPSCR1, CA11, RIF1, BCAS1, RPS6KC1, C1QTNF9, CAPN15, PSENEN, ZMAT4, MARVELD2, CYP2E1, COMT, GPR156, PNP, ACKR3, AQP3, DCBLD1, GRXCR2, CRISPLD1, SGF29, MOG, ITGAE, CYS1, SYCP1, SCPEP1, FOXJ2, DLGAP5, GPR88, IGFBP3, SNCA, FAM181B, SORBS2, OXCT1, ZMIZ1, FZD1, TRIM40, LAMA2, ELL2, IL2RB, AKAP8, CHRNA6, CEACAM19, SLC38A2, JADE2, FGF7, AGTPBP1, ITIH5, OR13C8, PF4, RAPGEF3, CPT2, STAT4, RHOU, CCDC28B, EPOR, SERPINE2, CD9, ANKRD66, MYOC, GPR22, ATP13A5, CEP85L, RANBP3, PPP1R14D, CACHD1, DPEP2, CHIC2, STAT3, WTAP, TNS2, SPATA4, ISG20, MRPL41, PCDHGA3, TLCD1, SLC25A27, ALPK2, SLMAP, HS3ST3A1, IFIT3, PLAC1, FST, HSPA5, WWTR1, IFI35, RARRES1, EXOC6B, GDF7, GOLGA6L4, IL17D, PRKAR1A, NDUFV2, GPSM1, TRAPPC2, GJD3, COX7A2, DPM1, PTAFR, BAZ1A, DRC10, IL20RB, SERPINE1, LARP4B, AGXT, KCNJ2, SMIM30, MN1, SLC30A1, C1R, KY, SRRD, NUDT16L1, MCTP1, PROS1, APOL2, FAM171A2, ADGRL4, RAD51D, APOE, EDEM3, CYP2U1, MYO9B, ITPKB, TMEM203, PRR19, SMC3, IKZF4, TXNRD1, RGMA, MLPH, THOC7, QARS1, EDN1, DUSP9, ADGRG1, MRPS30, C8G, ADAMTS4, FBLIM1, SMS, IHO1, AHI1, PMFBP1, SAFB, ZNFX1, CPT1B, CCL2, SLC19A3, DCC, SEC31A, PRELID2, DPM3, CHMP5, ARFGAP1, ZBTB47, MRC2, NPIPA9, DEDD, SLCO5A1, KPTN, TMEM144, LGR6, LINGO1, VN1R1, CES3, ITM2A, RSAD2, C1orf198, LYPD6, ACSS2, PRR29, TGIF1, CFAP61, ZNF536, TESK1, CD5L, HGF, FN3K, ATP6V1G1, PYGM, EDN2, KIF2B, ZNF579, LIPJ, ARHGEF5, ZNF540, TEAD2, ATP1A2, MSS51, TNFRSF10A, LAGE3, ASB12, MYCBP2, FCRL2, CHODL, RIPK3, PRKACB, KCNK1, NSG1, GPAM, PLD2, MSH5, CRIPTO, RTN4R, PAOX, BTNL2, MIA, HAL, UNC13A, SLPI, SLC25A5, TNFRSF12A, FBXW7, SHROOM3, ASAH2B, COPS7B, IFITM2, SLC5A10, DEFB124, SEMA4B, ZNF787, FREM1, FNBP4, P2RY11, RNASE13, CCT3, IKBIP, ZNF891, VMO1, NDUFB1, OR2W1, DBF4, TRIM15, CCDC120, NME7, EML3, KLF15, AKAP9, ABCD4, FOSB, METRNL, PTPN21, MAPK10, ANAPC13, SCRG1, GREM1, LRRFIP2, SLCO1A2, GPS2, MMP24, EFHD1, RAB23, ZFAND6, JAK3, ABCA4, SOS2, CRHBP, KCNJ12, KCNA4, NPIPB15, NKX2-3, KCTD11, TRIM47, RGL3, FBXO41, NEUROG3, GRAP, CCDC146, PELI3, NR4A3, SLC9A1, SPON2, THBS4, ZFPM2, SLC1A4, MACO1, GADD45A, CHD2, GHR, CMPK2, MAP3K11, AMOTL1, HEMK2, PARP9, GKAP1, ZSCAN4, ARFGAP3, BRD10, ADAP1, ENTPD3, SEC61A2, TMEM31, WNT10A, LPCAT4, B4GALNT3, ACACB, HSD11B1L, EFCC1, LIMA1, ARVCF, PLEKHS1, ATPAF2, SIRAL1, PRKAB1, ZNF395, RNH1, CLCN3, FAM167B, BTBD6, SMAD6, PAX3, TMEM62, HMOX2, MYPN, DSCAML1, LYG1, ANGPTL7, ACR, NME3, OAS2, BSPRY, GPAT2, BMAL1, ANKS3, SNED1
